Paper: PMC7338799
Source: Rummagene, which extracts columns of genes from supplementary tables. Genes are given as human symbols even where the study used another organism, and not in the table's order.

Column: EMMM-12-e11659-s005.xlsx-Human_Fibroblasts_proteomics-Symbol
Caption: FBXL4‐deficient fibroblasts have a mild increase in levels of lysosomal proteins (Fig 3F and **Dataset EV3**)  Dataset EV3  Click here for additional data file
Genes (1877): AARS1, AARSD1, ABCE1, ABCF1, ABCF2, ABHD14B, ABI1, ABRACL, ACAA1, ACAA2, ACADVL, ACAT1, ACAT2, ACBD3, ACIN1, ACLY, ACO1, ACO2, ACOT2, ACOT7, ACOT9, ACOX1, ACP1, ACSL3, ACTBL2, ACTC1, ACTG1, ACTN1, ACTN4, ACTR10, ACTR1A, ACTR1B, ACTR2, ACTR3, ADAR, ADD1, ADH5, ADI1, ADIRF, ADK, ADRM1, ADSL, ADSS2, AGFG1, AGPS, AHCY, AHCYL1, AHNAK, AHNAK2, AHSA1, AIFM1, AIMP1, AIMP2, AIP, AK1, AK2, AK3, AK6, AKAP12, AKR1A1, AKR1B1, AKR1C1, AKR7A2, AKT1, AKT1S1, ALCAM, ALDH16A1, ALDH18A1, ALDH1A3, ALDH1B1, ALDH1L2, ALDH2, ALDH7A1, ALDH9A1, ALDOA, ALDOC, ALYREF, AMPD2, ANKRD13A, ANKRD17, ANP32A, ANP32B, ANPEP, ANXA1, ANXA11, ANXA2, ANXA4, ANXA5, ANXA6, ANXA7, AP1B1, AP1G1, AP1M1, AP1S1, AP2A1, AP2A2, AP2B1, AP2M1, AP2S1, AP3B1, AP3D1, AP3M1, AP3S1, APEH, APEX1, API5, APMAP, APOD, APOL2, APPL2, APRT, AQR, ARCN1, ARF3, ARF4, ARF5, ARF6, ARFGAP2, ARFGAP3, ARFIP1, ARHGAP1, ARHGAP18, ARHGDIA, ARHGEF2, ARL1, ARL3, ARL6IP5, ARL8A, ARPC1A, ARPC1B, ARPC2, ARPC3, ARPC4, ARPC5, ARSA, ARSB, ASAH1, ASNS, ASPH, ASS1, ATAD3A, ATG3, ATIC, ATL3, ATOX1, ATP13A1, ATP1A1, ATP1B3, ATP2A2, ATP2B4, ATP5F1A, ATP5F1B, ATP5F1C, ATP5F1D, ATP5IF1, ATP5MC3, ATP5ME, ATP5MF-PTCD1, ATP5MG, ATP5PB, ATP5PD, ATP5PF, ATP6V0D1, ATP6V1A, ATP6V1B2, ATP6V1D, ATP6V1E1, ATP6V1G1, ATP7B, ATXN10, ATXN2L, B2M, BABAM1, BAG2, BAG3, BANF1, BASP1, BAX, BCAP31, BCAT1, BCL2L13, BCLAF1, BET1L, BLMH, BLVRA, BLVRB, BMP2K, BOLA2, BPNT2, BRK1, BROX, BSG, BST1, BTF3, BZW1, BZW2, C11orf58, C11orf68, C19orf25, C1QBP, CAB39, CACNG6, CACYBP, CAD, CALD1, CALM1, CALML3, CALR, CALU, CAMK2D, CAND1, CANX, CAP1, CAPG, CAPN1, CAPN2, CAPNS1, CAPRIN1, CAPZA1, CAPZA2, CAPZB, CARHSP1, CARS1, CASP4, CAST, CAT, CAV1, CAV2, CAVIN1, CAVIN3, CBR1, CBS, CBX1, CBX3, CBX5, CC2D1B, CCDC124, CCDC47, CCN2, CCT2, CCT3, CCT4, CCT5, CCT6A, CCT7, CCT8, CD109, CD151, CD44, CD47, CD59, CD63, CD81, CD9, CD99, CDC37, CDC42, CDC42BPB, CDC5L, CDH13, CDV3, CEMIP, CFDP1, CFL1, CFL2, CHD4, CHID1, CHMP1A, CHMP1B, CHMP2B, CHMP4B, CHORDC1, CIAO1, CIDEB, CIRBP, CISD2, CKAP4, CKAP5, CKB, CLDN11, CLEC14A, CLIC1, CLIC4, CLINT1, CLPTM1L, CLPX, CLTA, CLTB, CLTC, CMPK1, CNBP, CNDP2, CNIH4, CNN1, CNN2, CNN3, CNOT12, CNOT8, CNPY3, CNPY4, COASY, COG6, COL12A1, COL1A1, COL1A2, COL3A1, COL5A1, COL5A2, COL6A1, COL6A2, COL6A3, COL8A1, COLGALT1, COMMD9, COMT, COPA, COPB1, COPB2, COPE, COPG1, COPG2, COPS2, COPS4, COPS5, COPS6, COPS8, COPZ1, COPZ2, CORO1B, CORO1C, COTL1, COX4I1, COX5A, COX5B, COX6B1, COX7A2, COXFA4, CPNE1, CPNE3, CPOX, CPPED1, CPSF6, CRABP2, CRELD2, CRIP1, CRIP2, CRK, CRKL, CRTAP, CRYAB, CRYZ, CS, CSDE1, CSE1L, CSK, CSNK1A1, CSNK2A1, CSNK2B, CSPG4, CSRP1, CSRP2, CSTB, CTHRC1, CTNNA1, CTNNB1, CTNND1, CTPS1, CTSA, CTSB, CTSC, CTSD, CTSZ, CTTN, CUL2, CUL4B, CUL5, CUTA, CWC15, CYB5A, CYB5R3, CYCS, CYFIP1, CYP19A1, CYYR1, DAB2, DAD1, DAG1, DARS1, DAZAP1, DBI, DBN1, DBNL, DCTN1, DCTN2, DCTN3, DCTN4, DCTN5, DCUN1D1, DDAH1, DDAH2, DDB1, DDOST, DDR2, DDRGK1, DDT, DDX1, DDX17, DDX19B, DDX21, DDX24, DDX39A, DDX39B, DDX3X, DDX46, DDX5, DDX6, DECR1, DEK, DENR, DERA, DERL1, DERL2, DES, DFFA, DHRS7, DHX15, DHX9, DIAPH1, DIS3, DKC1, DLD, DLST, DNAJA1, DNAJA2, DNAJB1, DNAJB11, DNAJB2, DNAJB4, DNAJC13, DNAJC3, DNAJC7, DNM1L, DNM2, DNMT3B, DNPEP, DOCK10, DPM1, DPM3, DPP3, DPYSL2, DPYSL3, DRAP1, DRG1, DRG2, DSP, DST, DSTN, DTNBP1, DTYMK, DUT, DYNC1H1, DYNC1I2, DYNLL1, DYNLL2, DYNLRB1, DYNLT1, ECHDC1, ECHS1, ECI2, ECPAS, EDF1, EEA1, EEF1A1, EEF1B2, EEF1D, EEF1G, EEF2, EFHD2, EFTUD2, EGFR, EHD1, EHD2, EHD4, EIF1, EIF1AX, EIF2A, EIF2AK2, EIF2B2, EIF2B5, EIF2S1, EIF2S2, EIF2S3, EIF3A, EIF3B, EIF3C, EIF3D, EIF3E, EIF3F, EIF3G, EIF3H, EIF3I, EIF3J, EIF3K, EIF3L, EIF3M, EIF4A1, EIF4A3, EIF4B, EIF4E, EIF4G1, EIF4G2, EIF4H, EIF5, EIF5A, EIF5B, EIF6, ELAVL1, ELMO2, ELOB, ELOC, ELOVL1, EMC1, EMC7, EMD, EML4, ENAH, ENG, ENO1, ENO2, ENO3, ENSA, EPB41L2, EPHA2, EPHX1, EPRS1, EPS15L1, ERAP1, ERBIN, ERGIC1, ERH, ERI3, ERLIN1, ERLIN2, ERO1A, ERP29, ERP44, ESD, ESYT1, ESYT2, ETF1, ETFA, ETFB, ETHE1, EWSR1, EXOC1, EXOC4, EXOSC2, EZR, FABP5, FAH, FAM110D, FAM114A1, FAM120A, FAM3C, FAP, FARP1, FARSA, FARSB, FASN, FBL, FBLIM1, FBN1, FBXW7, FDPS, FEN1, FERMT2, FGF2, FH, FHL1, FHL2, FIS1, FKBP10, FKBP11, FKBP1A, FKBP2, FKBP3, FKBP4, FKBP7, FKBP8, FKBP9, FLII, FLNA, FLNB, FLNC, FLOT2, FLYWCH2, FN1, FNBP1, FNDC3B, FRMD6, FSCN1, FSTL1, FTSJ3, FUBP1, FUS, FXR1, FXR2, G3BP1, G3BP2, G6PD, GAA, GALNS, GALNT2, GANAB, GAPDH, GART, GBA1, GBE1, GBF1, GCN1, GDI1, GDI2, GET3, GET4, GFM1, GFPT1, GFUS, GGCT, GGH, GLB1, GLG1, GLIPR2, GLO1, GLOD4, GLRX, GLRX3, GLS, GLT8D1, GLTP, GLUD1, GLUL, GMFB, GMPPA, GMPPB, GMPS, GNA11, GNAI2, GNAI3, GNAS, GNB1, GNB2, GNG12, GNL1, GNL3, GNPDA1, GNPDA2, GNPNAT1, GNS, GOLGA3, GOLGA5, GOLIM4, GOLPH3, GOLT1B, GORASP2, GOT1, GPD2, GPI, GPKOW, GPS1, GPX4, GPX7, GPX8, GRHPR, GRN, GRPEL1, GSDME, GSN, GSPT1, GSR, GSS, GSTK1, GSTM3, GSTO1, GSTP1, GTF2I, GYG1, GYS1, H1-0, H1-2, H1-3, H1-4, H1-5, H2AC13, H2AC21, H2AX, H2AZ1, H2BC12, H3C1, H4C9, H6PD, HACD3, HACL2, HADH, HADHA, HADHB, HARS1, HBS1L, HCCS, HDAC1, HDGF, HDGFL2, HDLBP, HEATR1, HEBP1, HEBP2, HECTD1, HERC4, HEXA, HEXB, HGS, HIF1AN, HIGD1A, HIGD2A, HINT1, HK1, HM13, HMGA1, HMGB1, HMGB2, HMGN1, HMGN2, HMOX2, HNRNPA0, HNRNPA1, HNRNPA2B1, HNRNPA3, HNRNPAB, HNRNPC, HNRNPD, HNRNPDL, HNRNPF, HNRNPH1, HNRNPH2, HNRNPH3, HNRNPK, HNRNPL, HNRNPM, HNRNPR, HNRNPU, HNRNPUL1, HNRNPUL2, HP1BP3, HPF1, HPRT1, HRAS, HSD17B10, HSD17B12, HSD17B4, HSP90AA1, HSP90AB1, HSP90B1, HSPA13, HSPA1A, HSPA2, HSPA4, HSPA5, HSPA8, HSPA9, HSPB1, HSPB6, HSPB7, HSPD1, HSPE1, HSPH1, HYOU1, HYPK, IAH1, IARS1, IDH1, IDH2, IDH3A, IDH3B, IDH3G, IFI16, IFT70A, IGF2BP3, IGF2R, IGFBP3, IKBIP, ILF2, ILF3, ILK, IMMT, IMPA1, IMPDH2, INF2, INPP5F, IPO4, IPO5, IPO7, IPO9, IQGAP1, IRGQ, IST1, ITGA2, ITGA5, ITGAV, ITGB1, ITGB5, ITPA, JAGN1, JMJD6, JPT1, JPT2, KANK2, KARS1, KCTD12, KDELR1, KDELR3, KHDRBS1, KHSRP, KIF5B, KIFBP, KLC2, KPNA2, KPNA4, KPNA6, KPNB1, KRT1, KRT18, KTN1, KYAT3, L3HYPDH, LAMB1, LAMP1, LAMP2, LAMTOR1, LAMTOR5, LANCL1, LAP3, LARP4, LARS1, LASP1, LBR, LDHA, LDHB, LETM1, LGALS1, LGALS3, LGMN, LHPP, LIMA1, LIMS1, LIPA, LMAN1, LMAN2, LMCD1, LMF2, LMNA, LMNB1, LMNB2, LMO7, LNPK, LONP1, LOX, LOXL2, LPP, LRP1, LRPAP1, LRPPRC, LRRC15, LRRC40, LRRC47, LRRC59, LRRFIP1, LSM1, LSM14A, LSM2, LSM3, LSM7, LSM8, LSS, LTA4H, LUC7L2, LUZP1, LXN, LYPLA1, M6PR, MACF1, MACROH2A1, MAGED2, MAGOHB, MAN2A1, MANF, MAP1A, MAP1B, MAP1LC3B2, MAP2K3, MAP4, MAP7D1, MAPK1, MAPK1IP1L, MAPK3, MAPRE1, MARCKS, MAT2A, MATR3, MBNL1, MBOAT7, MCM2, MCM3, MCM4, MCM5, MCM6, MCM7, MDH1, MDH2, MEAK7, MESD, METAP1, METAP2, METTL26, MFAP4, MGAT1, MGLL, MGST1, MICOS13, MIF, MLEC, MME, MMP14, MMS19, MOB1B, MOB2, MOGS, MON2, MOXD1, MPDU1, MPRIP, MPST, MRC2, MRI1, MRPL2, MRPL21, MRPL38, MRPL40, MRPL47, MRPL49, MRPS9, MSN, MT-ATP6, MT-CO2, MT1E, MT1F, MT2A, MTAP, MTDH, MTHFD1, MTHFD1L, MTHFD2, MTMR6, MTOR, MTPN, MVD, MVP, MXRA7, MXRA8, MYADM, MYBBP1A, MYDGF, MYH10, MYH11, MYH9, MYL12A, MYL6, MYL9, MYLK, MYO18A, MYO1B, MYO1C, MYO1D, MYO1E, MYOF, MYRF, NAA10, NAA15, NACA, NAGK, NAGLU, NAMPT, NANS, NAP1L1, NAP1L4, NAPA, NARS1, NASP, NAT10, NAT14, NAV2, NAXE, NBAS, NCALD, NCAPD2, NCEH1, NCKAP1, NCLN, NDRG1, NDUFA10, NDUFA5, NDUFA9, NDUFAB1, NDUFB10, NDUFB11, NDUFS1, NDUFS2, NDUFS8, NDUFV1, NDUFV2, NECAP2, NEK7, NEK9, NELFCD, NENF, NES, NEXN, NIBAN1, NIBAN2, NIFK, NLN, NME1, NME2, NMT1, NNMT, NNT, NOMO2, NONO, NOP56, NOTCH2, NPC2, NPEPPS, NPLOC4, NPM1, NPTN, NQO1, NRBP1, NRDC, NSDHL, NSF, NSFL1C, NSUN2, NT5DC2, NT5E, NTPCR, NUCB1, NUCB2, NUCKS1, NUCLEOLIN, NUDC, NUDT21, NUDT4, NUDT5, NUMA1, NUP155, NUP160, NUP62, NUP93, NUP98, NUTF2, NXN, OAT, OCIAD1, OGA, OGDH, OGT, OLA1, OR4D2, ORMDL2, OSBPL3, OSTC, OTUB1, OXCT1, OXSR1, P3H1, P3H3, P3H4, P4HA1, P4HA2, P4HB, PA2G4, PABPC1, PABPC4, PABPN1, PACS1, PACSIN2, PAFAH1B1, PAFAH1B2, PAICS, PAIP1, PAK2, PALLD, PALM2AKAP2, PAPSS2, PARK7, PARP1, PARVA, PAWR, PBXIP1, PCBP1, PCBP2, PCBP3, PCK2, PCMT1, PCNA, PCNP, PCOLCE, PCYOX1, PDAP1, PDCD11, PDCD5, PDCD6, PDCD6IP, PDCL3, PDGFRB, PDHB, PDIA3, PDIA4, PDIA5, PDIA6, PDLIM1, PDLIM2, PDLIM4, PDLIM5, PDLIM7, PDXDC1, PDXK, PEA15, PEBP1, PEF1, PELO, PELP1, PEPD, PES1, PFDN1, PFDN5, PFDN6, PFKL, PFKP, PFN1, PFN2, PGAM1, PGD, PGK1, PGLS, PGM1, PGM3, PGRMC1, PGRMC2, PHB1, PHB2, PHF5A, PHGDH, PHLDB1, PHPT1, PICALM, PITPNA, PITPNB, PKM, PLA1A, PLBD2, PLCB3, PLEC, PLIN3, PLOD1, PLOD2, PLOD3, PLP2, PLPP3, PLS3, PML, PMM2, PMPCA, PNP, PODXL, POFUT1, POFUT2, POGLUT3, POP1, POR, POSTN, POTEJ, PPA1, PPFIBP1, PPIA, PPIB, PPIC, PPIH, PPM1G, PPME1, PPP1CA, PPP1R12A, PPP1R14B, PPP1R18, PPP1R7, PPP2CB, PPP2R1A, PPP2R5C, PPP2R5D, PPP2R5E, PPP3CA, PPP5C, PRAF2, PRCC, PRDX1, PRDX2, PRDX3, PRDX4, PRDX5, PRDX6, PREP, PRKACA, PRKACB, PRKAG1, PRKAR1A, PRKAR2A, PRKCA, PRKCSH, PRKDC, PRMT1, PRMT5, PROCR, PRPF19, PRPF31, PRPF8, PRPS1, PRPSAP1, PSAP, PSAT1, PSMA1, PSMA2, PSMA3, PSMA4, PSMA5, PSMA6, PSMA7, PSMB1, PSMB2, PSMB3, PSMB4, PSMB5, PSMB6, PSMB7, PSMC1, PSMC2, PSMC3, PSMC4, PSMC5, PSMC6, PSMD1, PSMD10, PSMD11, PSMD12, PSMD13, PSMD14, PSMD2, PSMD3, PSMD4, PSMD5, PSMD6, PSMD7, PSMD8, PSMD9, PSME1, PSME2, PSME3, PSMG1, PSPC1, PTBP1, PTDSS1, PTGES, PTGES3, PTGR1, PTK7, PTMA, PTMS, PTPA, PTPN1, PTPN14, PTRH2, PTX3, PUF60, PURA, PURB, PXN, PYCR1, PYGB, QDPR, QNG1, QSOX2, RAB10, RAB11B, RAB11FIP5, RAB14, RAB1A, RAB1B, RAB21, RAB23, RAB2A, RAB32, RAB34, RAB3B, RAB3GAP2, RAB5A, RAB5B, RAB5C, RAB6A, RAB7A, RAB8A, RAB9A, RABAC1, RABGGTA, RAC1, RACK1, RAD23A, RAD23B, RAE1, RAI14, RALA, RALY, RAN, RANBP1, RANBP3, RAP1A, RAP1B, RAP1GDS1, RAP2B, RAPH1, RARS1, RASA1, RBBP4, RBFOX1, RBM14, RBM3, RBM39, RBM42, RBM8A, RBMX, RBX1, RCN1, RCN2, RCN3, RDX, RECK, RECQL, REEP5, RELA, RETREG3, REXO2, RFLNB, RFTN1, RGS10, RHEB, RHOA, RHOC, RIC8A, RIN1, RMDN1, RNASEH2C, RND3, RNF213, RNH1, RNPEP, RO60, ROCK1, RP2, RPA1, RPF2, RPL10, RPL10A, RPL11, RPL12, RPL13, RPL13A, RPL14, RPL15, RPL17-C18orf32, RPL18, RPL18A, RPL19, RPL21, RPL22, RPL23, RPL23A, RPL24, RPL26, RPL27, RPL27A, RPL28, RPL29, RPL3, RPL30, RPL31, RPL32, RPL34, RPL35, RPL35A, RPL36, RPL36AL, RPL37, RPL37A, RPL38, RPL39, RPL4, RPL5, RPL6, RPL7, RPL7A, RPL8, RPL9, RPLP0, RPLP1, RPLP2, RPN1, RPN2, RPP30, RPS10, RPS11, RPS12, RPS13, RPS14, RPS15A, RPS16, RPS17, RPS18, RPS19, RPS2, RPS20, RPS21, RPS23, RPS24, RPS25, RPS26, RPS27, RPS27A, RPS27L, RPS28, RPS29, RPS3, RPS3A, RPS4X, RPS4Y1, RPS5, RPS6, RPS6KA6, RPS7, RPS8, RPS9, RPSA, RRAS, RRAS2, RRBP1, RRS1, RSL1D1, RSU1, RTCA, RTCB, RTF2, RTN3, RTN4, RTRAF, RUVBL1, RUVBL2, RYR3, S100A10, S100A11, S100A13, S100A16, S100A4, S100A6, SAFB, SAR1A, SARNP, SART3, SBDS, SCAMP4, SCARB2, SCCPDH, SCFD1, SCOC, SCP2, SCRN1, SCRN3, SDC2, SDF4, SEC11A, SEC13, SEC22B, SEC23A, SEC23IP, SEC24A, SEC24B, SEC24C, SEC24D, SEC31A, SEC61A1, SEC61B, SEC63, SEL1L, SELENOF, SELENOI, SELENOM, SEMA7A, SEPHS1, SERBP1, SERPINB1, SERPINB2, SERPINB6, SERPINE1, SERPINE2, SERPINH1, SET, SETD7, SF1, SF3A1, SF3A3, SF3B1, SF3B2, SF3B3, SF3B6, SFPQ, SGCD, SGSH, SH3BGRL, SH3BGRL3, SH3BP4, SH3GL1, SH3GLB1, SH3KBP1, SHC1, SHMT2, SIRPA, SKIC3, SKP1, SLC16A3, SLC1A5, SLC25A1, SLC25A20, SLC25A24, SLC25A3, SLC25A46, SLC25A5, SLC25A6, SLC2A1, SLC35B2, SLC35F6, SLC39A11, SLC39A7, SLC3A2, SLC7A2, SLFN5, SLK, SLTM, SMAD9, SMARCC2, SMARCE1, SMPD1, SMS, SNAP29, SNAPIN, SND1, SNRNP200, SNRNP70, SNRPA, SNRPA1, SNRPB, SNRPB2, SNRPC, SNRPD2, SNRPD3, SNRPE, SNRPF, SNU13, SNX12, SNX18, SNX2, SNX3, SNX5, SNX6, SNX9, SOD1, SOD2, SON, SORBS3, SP100, SPAG9, SPARC, SPCS2, SPCS3, SPRYD7, SPTAN1, SPTBN1, SPTLC2, SQOR, SRI, SRM, SRP14, SRP54, SRP68, SRP72, SRP9, SRPRA, SRPRB, SRRM1, SRRM2, SRRT, SRSF1, SRSF10, SRSF2, SRSF3, SRSF6, SRSF7, SSB, SSBP1, SSR1, SSR3, SSR4, SSRP1, ST13, STAM, STAT1, STAT2, STAT3, STAT6, STIM1, STIP1, STK10, STK24, STMN1, STOM, STOML2, STRAP, STT3A, STT3B, STUB1, STX12, STX5, STX7, STXBP1, SUB1, SUCLA2, SUCLG2, SUMF2, SUMO1, SUMO2, SUN1, SUN2, SUPT16H, SURF4, SYNCRIP, SYNE1, SYPL1, TAGLN, TAGLN2, TALDO1, TARDBP, TARS1, TASOR, TAX1BP3, TBC1D20, TBCA, TBCB, TBCD, TBCE, TBL2, TCP1, TES, TFG, TFRC, TGFB1I1, TGFBI, TGM2, TGOLN2, THBS1, THOC2, THOP1, THRAP3, THY1, TIAL1, TIMM44, TIMM8A, TIMP1, TIPRL, TKFC, TKT, TLN1, TM9SF2, TM9SF3, TM9SF4, TMED10, TMED2, TMED5, TMED7, TMED9, TMEM109, TMEM165, TMEM205, TMEM263, TMEM33, TMEM43, TMEM87A, TMOD3, TMPO, TMSB10, TMSB4X, TMTC3, TMX1, TMX4, TNC, TNPO1, TNS1, TOLLIP, TOM1, TOMM20, TOMM22, TOMM34, TOMM70, TOP2B, TOR1AIP1, TP53BP1, TP53I3, TPD52L2, TPI1, TPM1, TPM2, TPM3, TPM4, TPP1, TPP2, TPR, TPT1, TRA2B, TRAPPC4, TRIM22, TRIM25, TRIM28, TRIOBP, TRIR, TRMT112, TSLIG3A, TSN, TSPAN4, TSPO, TTC1, TTLL12, TUBA1A, TUBA1C, TUBA4A, TUBB, TUBB2A, TUBB3, TUBB4A, TUBB4B, TUBB6, TUBGCP2, TUFM, TWF1, TWF2, TXLNA, TXN, TXNDC12, TXNDC17, TXNDC5, TXNL1, TXNRD1, TYMP, U2AF1, U2AF2, UACA, UAP1, UBA1, UBA2, UBA3, UBA6, UBAP2L, UBE2D3, UBE2I, UBE2K, UBE2L3, UBE2L6, UBE2M, UBE2N, UBE2O, UBE2V2, UBE2Z, UBFD1, UBQLN1, UBXN4, UBXN7, UCHL1, UFD1, UFM1, UGDH, UGGT1, UGP2, UNC45A, UNC93B1, UPF1, UQCRB, UQCRC1, UQCRC2, UQCRHL, USO1, USP10, USP14, USP39, USP5, USP9X, UTP14A, UTRN, VAMP3, VAPA, VAPB, VARS1, VASN, VASP, VAT1, VBP1, VCL, VCP, VDAC1, VDAC2, VDAC3, VIL1, VIM, VKORC1, VPS26A, VPS26B, VPS33A, VPS35, VPS4B, VTA1, VTI1B, WARS1, WDR1, WDR11, WDR18, WDR43, WDR74, WDR77, WDR82, WNT5A, XPNPEP1, XPO1, XPOT, XRCC5, XRCC6, YAP1, YARS1, YBX1, YBX3, YIF1A, YIPF5, YKT6, YTHDF3, YWHAB, YWHAE, YWHAG, YWHAH, YWHAQ, YWHAZ, ZC3H15, ZC3HAV1, ZDHHC13, ZFYVE26, ZMPSTE24, ZNF551, ZPR1, ZYX
